Paper: PMC10637486
Source: Rummagene, which extracts columns of genes from supplementary tables. Genes are given as human symbols even where the study used another organism, and not in the table's order.

Column: medi-102-e35938-s001.xlsx-04_cellMarkers-Unnamed_6
Genes (205): ACTA2 ACTG2 ACTN1 ADAMTS1 ADAMTS4 ADIRF AEBP1 ANXA6 ASPN AXL BGN C11orf96 C1R C1S C7 CALD1 CALU CAV1 CAV2 CAVIN1 CAVIN3 CCDC102B CCDC3 CCDC80 CCL2 CCN1 CCN2 CD151 CD36 CD59 CD9 CLEC11A CNN1 CNN3 COL14A1 COL18A1 COL1A1 COL1A2 COL3A1 COL4A1 COL4A2 COL5A2 COL6A1 COL6A2 COL6A3 COLEC11 COX4I2 COX7A1 COXFA4L2 CPE CRIP1 CRIP2 CRISPLD2 CRYAB CSRP1 CSRP2 CTHRC1 CYGB DCN DEPP1 DKK3 DSTN EBF1 EFEMP2 EGR1 EHD2 EID1 EIF4A1 EMILIN1 ENPEP EPS8 F2R FABP4 FAM162B FHL1 FHL2 FILIP1 FILIP1L FKBP10 FLNA FN1 FOS FOSB FOXS1 FRZB FSTL1 FXYD6 GADD45B GEM GGT5 GJA4 GPX3 GSN GUCY1A1 GUCY1B1 HES4 HEYL HIGD1B ID3 IFITM1 IGFBP4 IGFBP5 IGFBP7 ILK ISYNA1 ITGA1 ITGB1 ITM2C JUN JUNB KCNE4 KCNJ8 KLHL23 LGALS1 LGALS3BP LHFPL6 LMOD1 LPP LTBP1 LUM MAGED2 MAP1B MAP3K7CL MCAM MEF2C MFAP4 MFGE8 MGP MMP11 MSRB3 MT1M MT2A MTHFD2 MXRA8 MYADM MYC MYH11 MYH9 MYL6 MYL9 MYLK NDRG2 NEXN NNMT NOTCH3 NR2F2 OAZ2 PALLD PCOLCE PDGFRB PDLIM1 PDLIM3 PDLIM7 PGF PHLDA1 PKIG PLA2G5 PLAC9 PLAT PLN PLS3 PLXDC1 PMP22 POSTN PPP1R12A PPP1R14A PRELP PRSS23 PTP4A3 RBP1 RBPMS RCAN2 RGS16 RGS5 SELENOM SELENOW SERPINE1 SERPINH1 SH3BGRL SMIM3 SOCS3 SOD3 SPARC SPARCL1 SYNPO2 TAGLN TCEAL4 TCEAL9 TGFB1I1 THBS2 THY1 TIMP1 TIMP3 TINAGL1 TPM1 TPM2 TPM4 TPPP3 TSC22D1 TUBA1A UACA VCAN VIM WFDC1 ZBTB16

Column: medi-102-e35938-s002.xlsx-04_cellMarkers-Supplementary_Table_2_Differentially_expressed_fibroblasts-related_genes_in_HCC
Genes (111): ACTA2 ACTG2 ACTN1 ADAMTS1 ASPN AXL BGN C11orf96 C1R C1S C7 CALU CAV1 CCDC102B CCDC3 CCDC80 CCL2 CD151 CD59 CNN1 CNN3 COL1A1 COL1A2 COL4A1 COL4A2 COL5A2 COL6A3 COLEC11 COX4I2 COXFA4L2 CPE CRIP2 CRISPLD2 CSRP2 CTHRC1 DCN DKK3 DSTN EBF1 EGR1 EHD2 EMILIN1 ENPEP FABP4 FAM162B FHL1 FKBP10 FLNA FOS FOSB FOXS1 FRZB GADD45B GGT5 GSN HES4 HEYL HIGD1B IFITM1 ISYNA1 ITGB1 JUN JUNB KLHL23 LGALS1 LMOD1 LUM MAGED2 MAP1B MAP3K7CL MCAM MFAP4 MFGE8 MGP MMP11 MT1M MT2A MYC MYH9 MYL6 NDRG2 NNMT NOTCH3 PALLD PDGFRB PDLIM7 PGF PHLDA1 PLAC9 PLXDC1 POSTN PPP1R12A PRELP PTP4A3 RBP1 RGS5 SERPINE1 SERPINH1 SOCS3 SPARC SPARCL1 TCEAL4 TGFB1I1 THY1 TPM1 TPM2 TPM4 TUBA1A UACA VCAN VIM
